Paper: PMC1964766
Source: Rummagene, which extracts columns of genes from supplementary tables. Genes are given as human symbols even where the study used another organism, and not in the table's order.

Column: 1471-2164-8-268.nxml--Gene_Name
Caption: The Affymetrix HG-U133A chip includes **2**  Average expression ratios (DS samples/controls) calculated from microarray and RT-PCR data and Pearson correlation coefficient (r) between microarray and RT-PCR data. Hsa21 genes are in boldNDUFB8NDUFS3UQCRC1NDUFS2NDUFS6COX5ACOX10NDUFA8UCRCMMP2COL1A1COL1A2FBLN1COL18A1COL6A1COL6A2BTG3ITSN1PDE9APFKLSOD1DSCR2PDXKATP5JWRBDYRK1ADSCR1NFATC3NFATC2
Genes (29): ATP5PF, BTG3, COL18A1, COL1A1, COL1A2, COL6A1, COL6A2, COX10, COX5A, DYRK1A, FBLN1, GET1, ITSN1, MMP2, NDUFA8, NDUFB8, NDUFS2, NDUFS3, NDUFS6, NFATC2, NFATC3, PDE9A, PDXK, PFKL, PSMG1, RCAN1, SOD1, UQCR10, UQCRC1
